Source: Rummagene, which extracts columns of genes from supplementary tables. Genes are given as human symbols even where the study used another organism, and not in the table's order.

Genes (8): ASXL1, CEBPA, DNMT3A, KIT, NPM1, RUNX1, TET2, TP53
Column: ijms-20-02721.nxml--Mutation
Caption: In terms of classification, the most frequent AML mutations may be summarized in **Table 1**  Mutational scenario in AMLNPM1DNMT3AFLT3-ITDFLT3-TKDIDH1/2TET2ASXL1CEBPARASKITKMT2A-PTDRUNX1TP53

Paper: PMC6600275
